Paper: PMC8990126
Source: Rummagene, which extracts columns of genes from supplementary tables. Genes are given as human symbols even where the study used another organism, and not in the table's order.

Column: fgene-13-782685.nxml--SCA_type
Caption: to perform at least one follow-up study for 13 VUS-semi high, VUS-high and VUS-splice (**Table 4**)  Reclassification of VUSes based on follow-up studiesAFG3L2CACNA1ACACNA1GDAB1FAT1NOP56PDYNPRKCGSPTBN2TGM6
Genes (17): AFG3L2, ATXN10, ATXN7, CACNA1A, CACNA1G, CCDC88C, DAB1, ELOVL5, FAT2, GRM1, KCNC3, NOP56, PDYN, PRKCG, SPTBN2, TGM6, TRPC3
